Source: Rummagene, which extracts columns of genes from supplementary tables. Genes are given as human symbols even where the study used another organism, and not in the table's order.

Genes (11): HGF IGFBP1 IGFBP3 IGFBP5 IGFBP6 IL10 IL11 IL6 LIF RBP4 VEGFA
Column: 43018_2026_1234_MOESM2_ESM.xlsx-Supplementary_Table_5-Shared_cytokines_for_PCA

Paper: PMC13694233
